Source: Rummagene, which extracts columns of genes from supplementary tables. Genes are given as human symbols even where the study used another organism, and not in the table's order.

Genes (36): ACAN TGM2 LUM COL4A2 POSTN OGN HSPA5 HSPA8 PRELP CFL1 COL1A2 MYL6 HNRNPK MFAP4 COL18A1 ANXA2 LGALS1 ATP5F1A HSPB1 FBLN5 LTBP4 LMNA FLNA HSPG2 P4HB ATP5F1B COL1A1 CLU LOXL1 FN1 VIM DCN IGFBP7 CRIP2 SOD3 SOD1
Column: res-127-0997-s004.xlsx-Data_Set_I-Online_Data_Set_I_Extracellular_matrix_proteins_identified_using_different_tissue_extraction_protocols

Genes (68): VIM COL6A2 NID1 FBLN5 LMNA ASPN LAMB2 TGM2 TINAGL1 TUBB HNRNPK COL4A1 CALR P4HB MFGE8 ACTG1 CMA1 HADHA COL18A1 HSP90B1 TGFB1I1 CFL1 MFAP4 ELN SOD1 LAMA4 COL5A1 HSPB1 PRDX1 SERPINE2 LTBP4 NPNT CTSD BGN ATP5F1B LGALS1 CRIP2 COL15A1 HSPA5 LUM ACAN PRELP RPS19 LOX DPT DCN ATP5F1A POSTN COL14A1 FN1 HSPG2 LOXL1 HSPD1 CLU ILK FLNA COL6A1 ANXA2 HSPA8 IGFBP7 RPS7 HSPA9 OGN COL1A2 RPS17 SOD3 COL1A1 MYL6
Column: res-127-0997-s004.xlsx-Data_Set_I-Unnamed_1

Genes (55): BGN TGM2 LGALS1 P4HB CLU ACAN COL4A2 PRELP FBN1 COL1A1 HSPA5 PRDX1 HSPB1 ELN NES NPNT ASPN ACTG1 COL5A1 FBLN5 HSPG2 CFL1 LMNA LAMA4 FLNA MYH9 SOD1 DCN MFAP4 ATP5F1B COL1A2 FN1 COL14A1 COL6A2 HSPD1 TGFB1I1 MYL6 COL4A1 ATP5F1A RPS7 LUM OGN HSPA8 COL3A1 LOXL1 SOD3 LTBP4 CRIP2 COL18A1 POSTN IGFBP7 VIM COL6A1 HNRNPK ANXA2
Column: res-127-0997-s004.xlsx-Data_Set_I-Unnamed_2

Genes (59): HSPG2 CMA1 FN1 BGN COL1A2 TUBB LUM CFL1 ACTG1 NID1 HSPD1 TGFB1I1 FBLN5 COL4A1 COL14A1 CTSD LGALS1 ATP5F1B HSPA8 ATP5F1A ILK HADHA P4HB LAMB2 ELN VIM COL4A2 CLU NPNT RPS7 PRELP COL3A1 HSP90B1 HSPA9 COL1A1 FLNA TGM2 MYH9 ASPN LMNA COL6A2 OGN ANXA2 COL18A1 PRDX1 RPS17 POSTN SOD1 COL6A1 HNRNPK SOD3 IGFBP7 FBN1 HSPA5 MFAP4 MYL6 MFGE8 DCN HSPB1
Column: res-127-0997-s004.xlsx-Data_Set_I-Unnamed_3

Genes (743): MYL7 NDUFA13 SDHB RPS3 ACTN2 NDUFB9 BGN HNRNPD RSU1 RPLP0 TIMM50 MAPRE1 SDHA CRMP1 ATP2A1 PC MYO1C PSMA6 AHNAK CSRP1 SERPINF1 TPM3 PCBP1 GPX3 SLC25A4 TPM2 ITIH2 CS VWA1 RHOA PSMC5 CDH13 OGN SH3BGRL3 CNN1 RPS6 ILK RMDN1 SF3A1 AHNAK2 CMPK1 C4B CYCS ACTR1B ARHGDIA RPL27 DDX1 SEPTIN9 DPYSL3 DSTN SND1 RPL18 DHRS4 COX5B AIFM1 EMILIN1 SH3BGRL PURB EFEMP1 ALCAM RAP1A HSPA8 OXCT1 LRRC17 ECHS1 ACTN4 AHSG PRELP LMNB1 CTSB RPL8 GPD1 SLC25A3 DLAT NDUFB5 COL1A2 ELN ATP5PB TUFM RPS16 ANXA1 PCCB HNRNPM MACROH2A2 FABP1 RPL30 YWHAZ CENPV MYH11 SORBS1 CCT5 ACTA2 MYH9 HSPB6 VASP COL15A1 LGALS3 MFAP4 FGL2 APOH GC PLS3 ARCN1 TPI1 IGFBP7 COQ9 YWHAH DLST HADHB MDH1 NDUFA9 ALDH6A1 HP1BP3 RPL12 HPX CKM FLNA EIF2S2 ALDOA EEF1A1 COL4A2 ACADM DUSP3 TUBB1 GLUD1 FBLN5 ESYT1 ANXA3 SYNM GDI2 FAM162A EEF2 UQCRH ITGAV MAOB AOC3 FGG COL18A1 HDLBP HAPLN1 HSP90AB1 RPL9 NDUFS4 PUF60 MYH1 CSRP3 CALR LOXL1 ASPN CAP1 TMED7 ENO3 ICAM1 NDUFA10 STOML2 ATP2A2 MAP1B BAG3 PLTP H2BC3 RDX APOOL FIS1 ECM1 LAMA2 EEF1D COPB2 LPP HTRA1 PSME1 TNNC1 FBLIM1 TNS1 NDUFS2 NTN1 SOD1 TNC PSMD11 ALDH2 H2AC21 SPTAN1 ANXA4 NDUFA12 HADHA COL6A6 OGDH ATP5F1B RPS15A FN1 SERPINH1 TOMM22 UGP2 HSPA5 SQOR MACROH2A1 PLIN1 KRT9 PDLIM3 PLXNB2 COPE GSTM2 MARCKS ACTN1 RPL14 ATP5MG HNRNPK SFPQ SSR1 ERP29 RPS9 GPX1 NAP1L1 FABP3 ACE HSPB1 NDUFV2 ARF1 NDUFA6 HSPA4 CALD1 HNRNPA3 NDUFS1 LDHB FGA NPM1 PSMC6 LGALS1 DNAJA3 SRPX2 H3-3A TGM2 YBX1 AP2M1 LRP1 VCAM1 ACAT1 LOX PCYOX1 ARPC1B TXNDC5 NPNT ERP44 VDAC1 PHB1 SOD3 PLEC YWHAB GAPDH VAT1 KRT10 RPS12 FABP5 TF TMOD1 NDUFA5 CLTC FMOD TCP1 RPS24 IDH3B EFEMP2 SRI RPS25 EPDR1 CFL2 LAMA4 H1-1 HSPG2 RPL13 RPL23A SLC25A5 PSMC3 CLIC4 ACTR3 UBA1 TARDBP PHB2 MYL2 MYOZ2 RPL19 MYLK RNASE4 POR COL12A1 ANXA11 SEC23A SELENBP1 CAVIN1 RPS11 TUBB SPTBN1 RPS20 NDUFS5 UQCRC1 LCP1 RPL17 PEBP1 COX4I1 ATP5PF POSTN SUCLA2 TPM4 HNRNPA1 TUBA1A AHCY SOD2 NDUFV3 DES PRPH ECI1 CALM1 TUBB4A SLMAP ANXA7 RAB14 HNRNPAB LAMC1 C1QC UQCRC2 TPD52L2 HSPA1A LAMP2 SNRPB ANXA8 ATP6V1A H1-2 ELAVL1 RAB5A JCHAIN HNRNPA2B1 APOA1 NDUFB4 HSPA9 PKM CYC1 TMED10 NIPSNAP2 GSTP1 TWF1 RPS19 COL1A1 SAMM50 GOT2 CNN2 PRDX3 PSMB4 COL5A1 RPL13A BASP1 MFGE8 CNN3 COXFA4 PI15 VDAC3 MYL6 YWHAE ACTR2 ARPC3 COL5A2 UBE2N RBP1 RPL21 ALB CISD1 NACA CTSD RPS14 HNRNPH1 MGP FH HNRNPL WDR1 PDLIM1 RPL27A NDUFS7 MYL4 SNX2 TMOD3 YWHAG RPS23 RPL24 HSD17B10 LUM AEBP1 TNNI3 SUCLG1 HSD17B4 NDUFB10 PRDX6 PDIA3 THBS1 MAP4 NDUFA8 MT-CO2 ACADS VIM RPS5 H1-0 FABP4 CD109 CD34 FLNC LAMTOR3 FMO2 CRIP2 ETFB ACSL1 CAPG HINT2 DPYSL2 TGFBI SSR4 VCAN A2M PSMC1 PDIA4 RPL35A TIMP3 IDH1 RPL38 COX5A APOB H1-4 PGM5 CDC42 ACTBL2 S100A11 TNNT2 RPL22 SNRPD3 UQCRFS1 CCN5 ATP5PD GSN RPL5 PNP UCP1 ITGA8 RACK1 GRN C1QA SERPINC1 ACTG1 PLG TAGLN2 ACAA2 RPS4X UCHL1 LMNB2 CHMP4B SCP2 AK2 ITIH1 PON3 ATP5F1A VTN CAVIN2 EHD1 LMOD1 AGRN CTSL SNX3 C1QBP NUCLEOLIN EPHX1 MSN PRKCSH AK3 CSRP2 RPS2 DECR1 DCTN2 LTBP4 ATIC HSPA2 EHD2 ATP5PO PDLIM7 EIF4A1 NSFL1C CSPG4 IMMT TNXB TGFB1I1 CAVIN3 RPL3 GPD2 ATP6V1B2 BCAM MYH3 HSPD1 VWA5A DNAJB11 UQCRQ ACO2 ATP5ME CA3 ITIH4 TAGLN LAMP1 CYB5R3 IDH2 GAPDHS RPL31 DPT RPL6 GNB2 NDUFA7 MRC1 EIF2S1 MYL1 COX6C CAPZA1 THY1 NDUFB7 MATR3 KNG1 MMP2 MYBPC3 RPL23 PARK7 EEF1G CAP2 EFHD2 H3C1 HSPE1 MYL12B ITGB2 IDH3A RPL37A UGGT1 IKBIP GANAB TPP1 PSAP VCL RPL10A CKB ETFDH ESD NONO ATP1A1 RPS26 RPLP1 APOA4 PRDX5 SNRPD2 CKAP4 ACAN ARPC4 DDX17 PFN1 MIF PRDX1 CFH COL6A1 PSMC4 ETFA UQCRB HNRNPC PTBP1 CRYAB LMNA RUVBL1 YWHAQ CYB5A RPN1 PRDX2 PARVA ACADVL RPN2 PYGB COL6A2 SFXN3 MECP2 NDUFS6 COL6A3 TPM1 GSTM1 CMA1 GORASP2 EEF1B2 FGB HNRNPA0 LAMB2 RAN PPIB RPS17 DBT FBLN2 BANF1 FBLN1 MB MYH4 RPLP2 RPS13 DLD FLNB LDB3 NME1 NDUFA11 ANXA2 PURA RPL10L CPA3 DAG1 COL14A1 SEPTIN7 ITIH3 RPS7 PLAU RCC1 LXN ECH1 DCPS PABPC1 VDAC2 PCMT1 CCT2 SUCLG2 SPR H1-5 CAPZB VCP RRBP1 IQGAP1 ARPC5 RAB2A RCN2 NOMO1 HTRA2 CFL1 ANPEP LDHA NID2 FASN ITGB1 UBE2L3 COL6A5 NDUFV1 FBN1 ABI3BP MYL9 ARHGDIB KRT2 AKR1A1 COTL1 GNB1 ATP5F1D SMTN TRIM28 PGAM1 C1QB EZR FERMT2 HNRNPU KRT1 ANXA5 MYH7 PDHA1 CAPZA2 COX6B1 H2AZ2 SYNPO2 RPS18 RPL15 MYL3 NAP1L4 TUBB2A MDH2 PRG4 PGK1 FHL1 PLIN4 PPIC COMP P4HB PPIA TLN1 AK1 RPS8 CASQ2 CCN2 EIF5A SORBS2 CD5L ZYX RPSA HIBADH CPT2 ACTB SYNCRIP NID1 RPS10 DDOST CLU MYH6 BLVRB RPL7 ANXA6 PRRC1 TMED3 ENO1 HYOU1 CORO1C UBA52 RPL18A CHCHD3 PDIA6 CKMT2 BSG LAMA5 LGALS3BP NDUFS3 RPL28 TINAGL1 RUVBL2 ATP5F1C RPL4 HSP90AA1 ACADL GDI1 MYH10 SERPINE2 DNAJB4 MMP3 F13A1 RPL7A F2 PDHB TKT HSP90B1 MVP HADH DCN ARPC2 IDH3G C3 PDLIM5 HK1 ASPH MYOM1 EHD4
Column: res-127-0997-s004.xlsx-Data_Set_II-Unnamed_2

Genes (860): GPI CYRIB PYGB ASL YKT6 AHNAK2 CTSS LGMN MYL4 BAX IDH3A ATP6V1B2 NDUFV1 RPS3 GRHPR FGG NME3 LGALS1 PLEC ADH5 PAFAH1B1 PTMS NACA MMP2 DPT CPE ALDH2 TPT1 CSRP3 SPTB CAP1 DMD TST MYL3 AP2A1 PPIB LAMB2 TNNT2 GLO1 LSP1 CST3 TPI1 ACAT1 LTF LMOD1 YWHAG UCHL1 PSMB4 NQO2 PDGFRB SGCE THOP1 ACOT2 AOC3 TXNDC12 TPM4 HSPA8 USP14 UBA1 CNDP2 USO1 ARPC3 MDH1 COL5A1 CSF1R LUM ATP2A1 FGL2 ERAP1 BLMH RBBP4 HRG GNPDA1 APEH ECHS1 ASAH1 PDIA6 NIT2 GDI2 HSPG2 HMGA1 ARHGDIB GNB1 PCMT1 IGFBP7 MCAM GOT1 GSTO1 UBE2L3 GDI1 FBLN2 HP1BP3 LMNB1 CD5L CAVIN1 MTPN CTSH HEXB ITIH4 CTSD HNRNPK PLXDC2 NUMA1 ADH1A SORBS2 SLMAP TWF1 CKB RBBP9 KRT2 CRK MAP1A ANP32A TNS1 TUBA1A PLAU CLIP1 HK1 NDRG2 FLNB TWF2 MYL1 COL14A1 DYSF NID2 ME1 NCAM1 THBS4 COX6B1 H1-2 OGDH TF ITGBL1 CNN3 YWHAQ DCN EFHD1 KRT10 ARPC5 UBE2K CFI METAP2 LMNB2 GLRX EMILIN1 CFH CAPG SUOX CFD IDH3G H2AZ2 GALM MIF BASP1 B2M ATP6V1A SCRN1 GNPDA2 GRN IMPA1 GDA LDHB DCTN2 SOD2 UFM1 BCAM HADH MYH6 SH3BGRL3 CHAD LIF LRRFIP1 PRDX5 TUBB2A TGM2 CDC42 RPL12 VASP NUDC PRDX1 VPS29 ACAA2 STIP1 CFB CAND1 LCN2 PARVA UBA2 EFEMP1 RPS8 CANX PLG PPIA ACAN FGA EPDR1 PSMA2 DPEP1 RCN2 SEC23A AIFM1 CRMP1 ACTR3 MYH11 CPQ LMCD1 PSMB3 TMPO GLUL ANXA2 AP1B1 TUBB4A PEPD AIMP1 COMP MPI FKBP1A FIS1 S100A4 IL6 GAPDHS PURB CSRP1 CYB5A MSRA COQ9 RBM8A AFM ARHGDIA CAVIN3 HMGB1 GOT2 UQCRFS1 HEXA ANXA4 CAPZA1 UGGT1 C4B TAGLN2 SERPINC1 PUF60 LASP1 CRIP2 GSR CTSL IDH3B THY1 TNNC1 HSPD1 CD109 PDLIM1 LTBP1 COX5B PGM3 F2 TCN2 ACADL PTBP1 LOXL1 YBX3 CAST PDXK VTN SORBS1 AMBP ALDH7A1 TNC CLEC3B ALDOA SERPING1 NPEPPS DDAH2 MAPK1 NDUFS1 LGALS3BP MDP1 HSP90B1 PREP CACYBP GSS BLVRB CAPN2 ADD1 FABP3 MFAP4 PLS1 RNH1 CKMT2 CKAP4 ILF2 THBS1 HSPA4 ACTBL2 YWHAH NDUFAB1 MYH4 MYH10 RAD23A ETFB NPPA RACK1 CORO1B CYCS IQGAP1 MANF TTN PSMA6 RCN3 FHL1 COL1A1 HYOU1 WDR1 POSTN SERPINB9 TLN1 BPHL VCL DSTN PPP1CA SELENBP1 S100A1 TMOD1 NES CAPZA2 MAP4 CXCL5 DYNC1H1 CAPN1 MMP3 CTNNA1 COL6A1 CHL1 ARPC1B EFEMP2 KRT9 DAG1 ART3 ETF1 NEDD8 MRC1 PTPA ARPC2 EPB41L2 YWHAE AHNAK H1-4 ACAT2 FLNC MYL2 CHORDC1 SF3B3 CA2 GNAI2 COPA PSMB5 NME2 FBLN5 USP5 NRP1 CXCL3 LPP MTAP MYL7 UBE2N EPPK1 CAPZB ACTA2 AGRN FNDC1 MARCKS TXNDC17 PPP1R12B PFN1 CLTB AKR1A1 CORO1A HIBCH CRYL1 VCAM1 FBLN1 AHCY GAS1 HNRNPC RSU1 CALR GSN TNXB GSTP1 ZYX EHD2 CD93 PLTP LCP1 OAT DYNC1I2 MYH9 ACYP2 C4BPA HSP90AB1 SUSD5 HIP1 COL1A2 ALB EIF2S1 CALD1 SOD3 GLOD4 PITPNA IAH1 CXCL2 NUCLEOLIN ATIC PKM S100A13 CLIC4 ACTR2 CSTB IVD ERP44 PC EEF1D CDH5 ACADM CD14 LMNA OTUB1 ABI3BP PGM1 PSMB8 LTA4H APOA4 PPP2CA PCOLCE KRT1 ACO2 COPG1 HSPB1 KPNB1 NPC2 RBMX TPM1 PDIA4 RPS4X STRN3 LAMA2 ST13 PPP3CA MB MYLK TXNRD1 PPIC PRDX6 CNPY2 MYH7 RPLP0 APP TLN2 HNRNPA2B1 COPE GANAB ARPC4 SORD ACTN1 GM2A FLNA NID1 ECI1 GRB2 EIF4A2 ANPEP PURA DECR1 VIM C3 CFL2 BCL2L13 SMTN MDH2 RARS1 DSP ESD EPS15L1 H1-1 RRBP1 SEPTIN7 PDAP1 DPYSL2 NME1 BLVRA TIMP1 FKBP2 LRP1 SPON1 FGB CA1 GPX3 NIBAN1 DDB1 SPTAN1 SKP1 MRC2 PCCA RTN4 DNPEP PSMA8 TPM3 CP TGFBI BPNT1 PPID HMOX1 MYOM2 PARK7 GPX1 HSP90AA1 PSME2 ARF1 CD99 LAMB1 PGD GPD1 DCTN1 ITIH3 CXCL1 TUBB DLAT ACE PGP FBN1 NUTF2 PSMA4 ATP5F1B NSFL1C UBA52 AZGP1 CALM1 LDB3 TIMP2 SERPINA6 PSMA5 HPRT1 CLIC1 LTBP4 UTRN PA2G4 MYH1 EIF3B QDPR TXN PRELP ANXA6 PICALM YARS1 PECAM1 PGK1 AP2B1 PGM5 AHSG HSPE1 TUBB1 GRPEL1 PRDX3 HARS1 CDH13 F13A1 MXRA8 RNPEP CSPG4 COPB2 SEC13 PCBP1 YWHAB TXNL1 EML1 SOD1 CRIP1 YWHAZ SNCG ACTG1 CTSB NUCB1 POLR2D PGAM1 G3BP1 NIBAN2 TXN2 EPHX2 BAG3 CDH2 CYGB JCHAIN CA3 MYOF TAL1 TKT SH3BGRL RPSA HSPA1B NAXE QSOX1 RDX FABP5 ATP5F1D CNN1 ENO1 KNG1 UGP2 EZR ACADVL PPA1 DBI LDHA F13B NAMPT RPL6 PSMB2 TXNDC5 EIF2S2 SPARC RNASE4 ACTL6A PPP1R12A EIF4A1 SERPINE1 AKAP12 GSTM1 PHPT1 EEF1G HADHA HNRNPH1 PYCARD PSAP PGAM2 RHOA ADSS2 PRKCSH GC H2BC3 VASN PPP2R1A TNFRSF11B LAMA4 VAPA EEA1 ACLY LAMA5 CAVIN2 ENO3 SET SYNPO2 FKBP4 KARS1 PEBP1 COPB1 DYNLRB1 PPP1R7 AK2 CHI3L1 ANXA1 INPP1 UAP1L1 CORO1C FSTL1 RPLP1 ITIH2 ATP5IF1 COL3A1 CCN2 EPHX1 COX5A INHBA ECHDC1 PYGM TNNI3 PTMA PNP VWF MAP1B EEF2 SDHA CCDC80 CAP2 MYL6 AEBP1 PSME1 VCAN MYH3 SPP1 TSNAX PABPC1 TSN PROCR FERMT2 GPNMB ACTB ALDH1A1 HSPA5 ITPA MYBPC3 L1CAM SUCLG1 IDE AP2A2 CS ATP5F1A NDUFV2 IPO5 PSMA1 GAPDH SERPINF1 YBX1 PDLIM3 PSMB1 LYPLA1 RPS17 PCCB TARS1 CD34 HDGF CLU TPM2 PSMA3 GART HPX PAWR VWA5A HAGH PLAA GSTT1 CAPNS1 PVALB LTBP2 ACTR1A EEF1B2 SUCLA2 HSPH1 SAMHD1 VCP ESYT1 FBLIM1 ADSL GLUD1 CKM SPTBN1 FETUB ACTR1B FABP4 MYOM1 RPL10A TAGLN HNRNPA3 APOA1 PGLS MYL12B SYNCRIP IDH1 PCDH7 PLCD1 RBP1 EHD1 COL12A1 LGALS3 OXCT1 PSMB6 PLS3 PPP1R14A COL15A1 CLTC DKK3 EEF1A2 ECM1 FN1 PRPH C5 H3C1 ISG15 CLTA VAT1 CSRP2 ACAD10 EIF3L FASN SMOC1 PSMD5 PTGR1 DLST P4HB ATOX1 VPS26A MACROH2A1 ANXA5 ACO1 NAP1L1 APEX1 LAMC1 ECH1 PSMA7 EIF5A HSPA1A PDLIM5 COTL1 PPP1CB GPC1 MECP2 H1-5 MSN JPH2 ICAM1 PGM2 DES RPLP2 EML2 ABHD14B PACSIN2 CTSC HNRNPA1 ACTN2 FH RPL5 ISLR EEF1A1 IDH2 ATP2A2 MMP10 CAT A2M HNRNPD OGN NDUFS5 XDH DPYSL3 CALU APOH SH3BGR DLD HSPA2 PFAS STAB1 HDHD2 SERPINH1 GSTM2 CFP COL18A1 COL6A3 DCPS ACTN4 PDCD6IP HMGN5 SEPTIN8 ACOT1 BGN DPP3 PRDX2 CFL1 PDIA3 PRG4 ITIH1 ARCN1 HNRNPU GPC6
Column: res-127-0997-s004.xlsx-Data_Set_VI-Unnamed_2

Genes (1406): LUM COX4I1 CAPZA2 ACTN2 RPL7A NCAM1 ATP5ME CGREF1 TJP1 ACTR3 RPRD1B FLOT1 NAP1L4 PRDX1 MPRIP COPS7A RPS3A DUSP3 APOA2 GET3 NDUFV1 MATR3 TUBB4A CALU MYH11 ACO2 DNAJC8 RAP1A UBQLN1 TMOD1 HADHA LDHB CS MYOM1 DYNC1LI1 ITGB2 THBS1 CTNNA1 GLRX5 PTGR3 S100A8 HSPA4 RBM25 ECI1 U2AF2 EHD2 MARCKS LAMTOR3 EPN1 CDC42EP4 CTSB SEC31A PSMB7 SFRP2 PLCB4 ADH5 PFDN2 CCAR1 C1QB ATP5F1C WDR44 ALDH9A1 ADIPOQ ELN CAP2 PRRC1 KNG1 COL5A2 YWHAH CNN2 TSFM MYH9 COPE H1-4 HNRNPH1 ETF1 SCP2 F2 CACYBP MFAP4 MUSTN1 FKBP10 FHL3 RPLP1 TES SMARCE1 LONP1 MYL9 PTPN11 FHL1 EHD1 RETN SUN2 CCT6A PSMA2 RPL7 SPARC CLEC11A P3H1 MAPK1 ANK2 LRPPRC GAS6 STX12 ELOB ITGAM TOMM34 DDX39A PLEKHO2 RPL5 FLNB SOD2 TMED9 UTRN DDX1 CORO1C ANXA4 LPL EEA1 CAPNS1 PABPC1 LTBP4 RBM3 NDUFV2 NIBAN2 H4C1 MCCC2 CCT6B HSPG2 SYNPO HSP90AA1 LAMP2 CLEC3A SF3A3 DCN UBAP2L GSK3B MMRN2 CAT HSPA5 FGF2 GOT1 PRX PGLS CAPRIN1 EFHD1 SPP1 ATP1A1 RIDA SPTBN1 ALDOA HYOU1 LPP PDLIM5 ITIH4 RPS16 AFM ATP6V1A TGM2 OGDH TARDBP MSN CPT2 NUCLEOLIN ILF3 PPP1R12A AGFG1 HCFC1 DDX5 GPNMB ACIN1 NTN1 CAP1 XIRP1 CLIP1 PNN GPD2 HTRA1 SNRNP70 NES PDHX SH3BGR EIF5 SNX1 PYCARD MYL4 PDCD6IP LGALS1 MASP2 PRKCSH PSMA1 RPL6 EHD4 SSC5D TUFM KTN1 FBLN1 PTBP1 TRAP1 VTN SERPINH1 CCT5 CTSA TAGLN2 USP5 SSB CNPY4 ACTB TPM2 NDUFA2 EEF1A1 AGRN PRELP NAP1L1 HSPH1 MYO1C DNAJB11 LAMA4 RPL17 HSPA2 DHX9 P4HB MDH2 EPHX1 SUSD5 CMA1 MFF ACE MFAP1 CFHR2 LIMCH1 SYNC EIF3G SUCLA2 EEF2 ANXA1 SPON1 LAMB2 ITIH2 BLVRB UBE2V1 AMBP ZC3H4 PABPN1 LAMB1 NDUFB10 RPL13 NUCKS1 SF3B4 ECHS1 SCN2A H3C2 HADHB DCTN1 LCP1 ERP29 PODN CRELD2 SBDS SFPQ CLYBL ATRX CD109 BTF3L4 HNRNPR LGALS3 LRRFIP1 EWSR1 OGN SRPX2 COMP MYH10 TIMM44 ATP6V1B2 RPL27 WBP2 NEXN PRKRA ISCA2 APPL1 ANXA11 ST13 PSMC1 RPSA VCP SFXN3 CHD4 HNRNPUL2 CTSD ITGA8 MRPL41 SYNPO2 SH3GL1 KCTD12 ALDH2 BCLAF1 CYB5B IL16 COL4A6 COTL1 CCT2 VWA5A WDR1 DDX19A ADD1 MYCBP KLKB1 HNRNPM LUZP1 C9 ACTA2 ROCK1 NENF SUCLG1 TXNDC12 HPX DNAJB4 LRRC59 MYL6 MFGE8 FBLN5 S100A4 MBD2 SNX12 HNRNPH3 SF1 CSDE1 ARHGDIB LRPAP1 CAVIN2 JCHAIN CHMP3 SEPTIN9 PLAU FH ANKRD17 TRIOBP CHCHD6 PTMS SYNCRIP AK3 ABI1 LMNB1 FKBP3 GOLGA3 PLEK ATP5PF ARPC2 ACADS PALMD FKBP4 SRRT TOMM70 PTBP3 ECM1 H1-0 CD93 PDHB EZR MGP SAE1 SELENOM GAPDHS PRRC2A TAGLN ANP32E MDH1 FGB HSP90B1 GLO1 COL3A1 PLIN2 VAT1 UGGT1 DDX6 MTDH RPS26 CSRP2 ACTN1 ITIH3 FABP4 RPL23A EPB41L3 HNRNPA3 FLNC CFB A2M C4BPA COL6A1 C1QC RUVBL2 RPS25 ARFGAP1 UGP2 RDX UQCRFS1 CCN5 BASP1 GLUD1 PHB1 ATIC RPL14 TLN2 PSMA6 FUBP3 IMPA1 TJP2 PSMD4 SAFB AOC3 CFD ARCN1 PPP2R1A DCTN2 APP UBXN6 IST1 AK2 HNRNPA2B1 ATP5MG UBA52 FMOD UBA1 PLIN1 TFAM LMOD1 PRKAR1A CAMK2D HDLBP NAPG SOST SNU13 TCEA1 BAG2 ERP44 ANXA7 ARHGEF17 PSAP CDH13 NUP35 LOXL3 SNRPA TF LAP3 ACADL SDCBP NUDC CLTC SYNM SNTB1 ECI2 ANXA8 RPL28 HNRNPDL SNRPF EIF4G1 ABI3BP PTBP2 HNRNPD ENO1 PLIN4 YWHAE TPT1 PRRC2C SART1 PLS1 MCCC1 DECR1 RPL18 RUFY1 HIP1 ILK AUH SMTN PPP1R9B DES HTRA3 KIF5B SORBS3 TSLIG3B LAMP1 SPARCL1 CHMP5 KGD4 CLINT1 ETFB MYL2 NHERF1 BAG5 TALDO1 GSTM1 DDT LRP1 NUMA1 PCMT1 SND1 EFHD2 EIF4G3 NHP2 RANBP1 OBSCN CSPG4 HSPA1A AEBP1 RPS20 TWF1 NME1 AHNAK2 TPM3 SORBS2 PRDX5 CNN1 SF3B2 GOLGA5 CAVIN3 RBM8A COL6A2 YBX1 SQSTM1 EMILIN1 DMD HNRNPA1 COX17 MACF1 NOMO1 AIF1 NEDD8 RANBP3 ANXA5 KHDRBS1 HTRA4 EPRS1 INF2 MCAM CTSS CHMP4B TTN PPA1 COL14A1 CYB5A CP TOM1 FIP1L1 SMARCA5 MYL11 TCN1 SOD1 FNDC1 ISCU LRRC47 CNN3 SDHB CAPZB TRIM28 BIN1 CKM PDE3A CALM1 EPDR1 SNRNP200 RPS2 C3 NDUFS3 ANP32A H2BC1 RARRES2 H2AZ2 PCNP PSMC6 MYOM2 DAG1 NPNT CDC5L PCOLCE CSTF2 GRN CMPK1 LIMA1 RBM39 H3C1 LGMN TUBB3 ACADM HSPB8 F13A1 LASP1 MVP CYCS ALDH6A1 UQCRC2 TNXB UBXN1 ACAN OAT PDLIM1 PPP1CA ACAD10 CRIP2 COL5A1 MAP7D1 HSPA9 SEC13 EIF3I COX7C RPLP2 CNPY2 MBP PGM5 CBX5 CRKL EIF3A CLU NPTN FABP3 RPS13 PDCD5 ITGA5 ITGB1 PLS3 PRPH GATAD2B PPP1R2 RPL9 AKR1B1 COL2A1 PGK1 TCOF1 H1-1 AK1 TNC CACNA2D1 SCPEP1 ESYT1 NDUFA8 SVIL KRT10 MYH1 MPP1 PGAM1 FBL NSFL1C GNB1 NAPA LAMC1 MAN2B1 PEX19 FABP5 CAV1 DDI2 VDAC1 PPP1R18 PALLD HP1BP3 FKBP1A LGALS3BP RPS27A PITPNA GSTP1 TNNT2 TNS2 GPX1 PACSIN2 HTRA2 RALY RNASE4 ABCF1 DNAJC1 ACAT1 KARS1 BANF1 UBA2 PSMB6 RPN1 PSPC1 SPR BTF3 PPID TTR TNNI3 SERBP1 SERPINE2 ITIH1 EEF1G IRAG1 KRT19 HNRNPF COL6A5 DAB2 RAD23B SH3D19 CORO1A TRAPPC12 RACK1 SYNPO2L CCDC80 ANXA2 SUGT1 MTHFD1L FETUB HMGB3 SF3B5 PLCB3 OLA1 G3BP1 OSTF1 HSD17B8 TXNDC5 HRC GRB2 ACADVL EPB41 SMARCA2 CBX1 IVD PRG4 POSTN G3BP2 EIF4A1 SAMHD1 DDAH2 NUP98 FKBP9 CALD1 TOM1L2 THRAP3 AFDN CKB MAP4 ENO3 TNFRSF11B ATXN2L MAPRE2 AHNAK ANXA3 AIFM1 MYL3 SMOC1 DSTN ANXA6 TPM1 PSMA8 CLTB UBQLN2 COL18A1 CKMT2 BAG3 RPL12 C1QA DNAJC3 PPP1R12C PON3 PLPBP PNP HNRNPL IDH3A EIF2S1 DYNLRB1 VWF PC LMNB2 PDIA6 KANK1 SNTB2 TXLNA TOR1AIP1 DPYSL2 PYM1 RAD21 CCN2 YWHAQ NDUFA5 LAMA2 CELF2 PXN UBE2N HOOK3 CCT3 UBE2L3 COL1A1 AIMP1 GSTM2 VDAC2 MAP1A AHSG LTBP1 CAPG SH3BGRL DLAT CHMP2A ASPH HNRNPU UCHL1 SRI TXNL1 NDRG1 ATP5IF1 TPD52 PDLIM4 ELOC PML ATP6V1G1 VCAM1 MANF PRKAR2A HMGB2 GPD1L NUCB2 CLEC3B PCSK1N SLK ETFA ELAVL1 SERPINC1 MIA3 PSMA7 C8A RPS21 SELENBP1 LAMA5 CIRBP PA2G4 IRF2BP2 DYNC1LI2 HMGB1 OCIAD1 VIM EPN2 RPS11 LDHA SRL NSF SNX2 YARS1 SKP1 CFP MRC2 PFDN6 AHCTF1 PFN1 CD36 VASP WIPF1 GDI2 HRG EPS15L1 VCAN TWF2 RPS19 LIMD1 TXN2 ZBTB20 HSPE1 SON COL1A2 PAMR1 PDLIM3 RUVBL1 CNOT12 DPT ERC1 S100A10 IDH3B ARPC5L ITSN1 ISLR PRDX3 EIF2S2 MMP2 TUBB2A RPL4 PSMD9 PSMC5 RCN3 EIF1B PAWR MYL7 PLTP COX5A PALM GPX3 CDH2 STIP1 DSP B2M TKT SPP2 TPP1 SNRPB GC GDI1 TIMP1 SERPIND1 SPTAN1 ZC3H11A FN1 RANBP2 ATP5PO SRRM2 MAP1B RAD23A APOA1 TBCB CCT8 MECP2 PHLDB1 GOT2 RPLP0 TINAGL1 SETD7 RPS23 ARFIP1 PPA2 LSP1 NID1 HNRNPC CTSL PDLIM7 HSPD1 ACSL1 OMD WASF2 NDUFAB1 CHCHD2 BAZ1B AP2A1 RPL31 SF3B1 SMARCC1 GOLGA2 NUP62 AKR1A1 MRPS22 FRZB MYL1 EFEMP1 CAVIN1 TPM4 IQGAP1 UQCRH HSPB6 UQCRC1 CLTA ASAP2 TXN EEF1A2 HMGCL PPT1 GLOD4 C12orf57 CBR1 ERLIN2 CRYZ HIBADH MYL12A FGG NONO GAPDH SARNP CTSC EIF1AX PABPC4 DCLK1 NEBL P3H3 FKBP2 RTN4 RPS6 MSRB3 CD34 NDUFS4 FUS EIF3F CAST S100A9 HNRNPH2 SORBS1 ACOT13 RCN2 BGN THSD4 MYLK DBNL C1QBP SNRPD3 PDIA4 TMED4 CSRP1 FIS1 CRK MAPRE1 AZGP1 STOML2 VWA1 EPS15 TUBA1A CUTA TP53BP1 RBMX EPB41L2 PCBD2 PEBP1 CDV3 HSPB7 CST3 CRIP1 SNRPD2 RBM17 RBM14 OTUB1 GNB2 UFD1 PDHA1 PRDX2 CPSF6 TRA2B NDUFA6 CTNNB1 ARHGAP17 EEF1D AIP UQCRB HSD17B4 PTGIS HDGFL3 EIF5A FGL2 RPS7 F9 MTFR1L ARPC3 PTK2 NPPA ETFDH FLNA PLIN3 LAMTOR2 RAB7A ALB PSMD11 LOXL1 ARPC1B TPR CBX3 EEF1B2 ITGAV ZYX EIF6 COPS4 ATP5F1D IKBIP GLRX3 RPL22 BCAM SPAG9 GPI FBLN2 CTSZ GSN FTH1 SNCG TNS3 ENAH ATP5F1A FAM114A1 HSD17B10 PSMC2 CA3 HP PSMD2 MYOZ2 MIF FARSA OXCT1 RPL8 FXR1 HNRNPK SH3BP1 COL12A1 ACSF2 KRT7 EPB41L1 SOD3 PDAP1 MICOS13 KANK2 SRRM1 TGFBI ARFGAP3 PSMD7 NDUFS5 SDF2L1 MICAL3 APOB IMMT GPD1 KHSRP FILIP1L COX6A1 ARPC4 WNK1 CANX CALML3 RCN1 SNTA1 YBX3 CALR ASPN NDUFV3 EIF4B TGFB1I1 CFI CDKN2AIP MBNL1 RBFOX2 TMOD3 TMPO MACROH2A2 SSBP1 RRBP1 SNX18 CISD1 DBT JUP MB ITPKB C4B PAPLN DYNC1I2 HAPLN1 ANP32B IDH3G SDHA HNRNPA0 AKAP12 UPF1 SERPINB6 SNX5 RMDN1 MYL12B PSMC4 CKAP4 LTBP2 COX6C ACADSB ITGBL1 CCT7 SEPTIN6 TUBB RPL23 GRPEL1 PPL RPL3 AKAP8 DBN1 GLS HNRNPAB COL4A2 CSRP3 LTF CFL1 HADH PLEC RBPMS PCCA ITGA1 FBN1 PCBP2 HSP90AB1 SRSF2 ATP5F1E RNH1 APOA4 LMO7 PKM NDUFA10 MYH6 METAP2 STAM ATP5F1B SEPTIN8 NUP153 ARPC5 COX5B SEPTIN5 FBLIM1 CRYAB TPPP3 DLG1 TRIP10 RAB11FIP5 POLR2D TNS1 FNBP1 IDH2 MACROH2A1 CHAD COL6A3 DDX21 MAPT NME2 TUBB1 SLC25A12 DKK3 LARP1 RPS18 RCSD1 HMGN5 SEPTIN7 YAP1 CD2AP COX6B1 HSPB1 LMNA MYBPC3 TPI1 ARHGDIA AAK1 USP14 PURB PCDH7 FUBP1 ITGB5 COL6A6 COQ9 WASL DLST IDH1 HCLS1 RPS12 DDX17 FGA CLIP2 CLIC4 SGTA ZFR ACTBL2 H1-5 PPP1R1B YWHAB LOX PSMA5 TFG PRDX4 CRISPLD2 COPS8 NDUFA12 FKBP15 EMD CNDP2 SH3BGRL3 CTNND1 FMO2 PCBP1 SLMAP HINT1 TRIM72 DDX3X COBLL1 PAK2 COXFA4 NOP56 ECM2 ARPIN SUCLG2 TCERG1 PURA RPS14 SET SF3A1 RPS8 CNBP NDUFB9 PSIP1 ECH1 TNNC1 TNN PPIB PDIA3 RPS28 NPM1 PTMA GRIPAP1 EFEMP2 PARP3 NACA SERPING1 LMCD1 SH3GLB2 WBP11 HMGA1 STAB1 CFH H3-3A PSMC3 FLOT2 TLN1 NEDD4 PPIC RPS3 SMARCC2 F12 TPD52L2 BSG MAVS TACC2 CLIC1 NDUFS1 PUF60 SDF2 RPL38 PDS5A QDPR CCT4 APOH PALM2AKAP2 LDB3 HDGF DPYSL3 MESD PLXNB2 DENR PEA15 TCAP AP3B1 PPP1R12B ATP6V1E1 FSTL1 YWHAG CD5L H2BC3 SERPINF1 MAP6 PICALM FERMT2 HSPA8 DARS1 ACAA2 RSU1 PARK7 SNX3 RPL24 CHCHD3 SPTA1 RAN TIMP2 YWHAZ DLD UCP1 F13B EIF3B NOL3 MFAP5 ADD3 ATOX1 HGS NDUFS6 MRC1 ARHGEF2 TCP1 MECR PARVA ME1 CTBP1 RPS17 PPIA PRPF19 PLXDC2 PRDX6 MSI2 ATP5PD CSTB HSDL2 FHL2 TMSB4X PLG NIBAN1 NID2 SLIT3 CTTN COL15A1 FAM120A SRSF1 PSME1 ACTN4 S100A11 CAPZA1 COL4A1 VCL NUCB1 SUSD2 PVALB NDUFA7 RBP1 PPP1R14A PSMD12 TOP2B ANPEP EIF4H IGFBP7 ABLIM1 RPL30 GORASP2 SNX6 LTBP3 LIN7C NHERF2
Column: res-127-0997-s004.xlsx-Data_Set_IX-Unnamed_2

Paper: PMC7508285 (part 1 of 2)
